Gene lists read by software from the paper's tables and supplementary files (Rummagene). Names were converted to human gene symbols, whatever the organism studied; row order is not kept.

Genes (8): MT-CYB MT-CO3 MT-ND6 MT-ATP6 MT-ND5 MT-ND1 MT-CO2 MT-ND4L
Column: 41375_2026_3050_MOESM1_ESM.docx-0-Gene

Paper: PMC13506319
